Paper: PMC6194132
Gene lists read by software from the paper's tables and supplementary files (Rummagene). Names were converted to human gene symbols, whatever the organism studied; row order is not kept.

Column: 41598_2018_Article_33810.nxml--Gene
Caption: Following our method, one would expect a relative level of coverage of **1**  Summary of all identified variants. Variants of uncertain significance (VUS) are in italicsProtein changeEYSCERKLUSH2ACHMRPGRRP1TULP1MYO7ACNGA1CNGA3ABCA4NR2E3RGRCNGB3PDE6ABBS1CRB1PRPF31PRPF8PCDH15 CDH23
Genes (17): PDE6A, TULP1, EYS, USH2A, CERKL, PRPF31, CNGB3, RGR, BBS1, MYO7A, CHM, RP1, CNGA3, ABCA4, CNGA1, NR2E3, RPGR
